Paper: PMC7882723
Source: Rummagene, which extracts columns of genes from supplementary tables. Genes are given as human symbols even where the study used another organism, and not in the table's order.

Column: fgene-11-600227.nxml--Variables
Caption: that CDK6 expression could not be an independent factor of OS in whole-TCGA-AML patients (**Table 1**)  Univariate and multivariate analysis of variables of OS in non-M3 AML patientsCDK6 expressionAgeBM_Blast_PercentageWBCPB Blast_PercentageRisk cytogenetic-poorTreatment transplantWT1TP53FLT3TET2RUNX1IDH2IDH1NRASNPM1KRASDNMT3ACEBPA
Genes (12): TP53, RUNX1, WT1, CEBPA, KRAS, IDH1, IDH2, FLT3, NRAS, DNMT3A, NPM1, TET2
